Gene lists read by software from the paper's tables and supplementary files (Rummagene). Names were converted to human gene symbols, whatever the organism studied; row order is not kept.

Genes (11): AKT3, ARHGAP26, EPHB4, FANCL, FKBP8, HIPK3, LRRFIP2, PLOD2, SMARCA5, UBAP2, UBR5
Column: pharmaceuticals-14-00618.nxml--Gene_Symbol
Caption: the top two most expressed in sEV cargo, in physiological conditions, according to exoRBase (**Table 1**)  Candidate DE circRNAs in gliomas and their expression in sEVs from healthy individuals according to exoRBase (http://www.exorbase.org/exoRBase/toIndex, access on April 2020). Median expression data are reported as reads per million (RPM)SMARCA5HIPK3FANCLEPHB4UBAP2PLOD2LRRFIP2FKBP8ARHGAP26UBR5AKT3

Paper: PMC8308516
